Source: Rummagene, which extracts columns of genes from supplementary tables. Genes are given as human symbols even where the study used another organism, and not in the table's order.

Genes (39): ACTN4, AMN, AP2A2, AP2B1, AP2M1, AP2S1, ARHGAP24, ARHGDIA, CD2AP, CLTA, CLTC, CRB1, CUBN, DLG1, EXOC1, EXOC2, EXOC3, EXOC4, EXOC5, EXOC6, EXOC7, EXOC8, GAPVD1, HSPA8, INF2, KIRREL1, LLGL1, MARK1, MYH9, MYO1E, PARD3, PATJ, RAB11A, RAB3A, RAB5B, RBSN, SCRIB, TBC1D8B, TJP1
Column: fcell-10-837828.nxml--Human_protein
Caption: NEPH1 are two core components of the SD main filtration unit (Figure 1 and **Table 1**)  Essential slit diaphragm proteinsNephrinNEPH1ZO-1CD2APPodocinPRKCI (aPKC)PARD6 (G/B/A)PARD3DLG1LLGL1SCRIBMARK1STK11 (LKB1)CRB1PALS1 (MPP5)PATJEZR/RDX/MSNARHGDIAARHGAP24KANK1, 2, 4MYH9ACTN4MYO1EINF2CLTACLTCDYNAMINAP2B1AP2A2AP2M1AP2S1AUXILINHSPA8PICALM (AP180)RAB5BRBSNPIK3C3 (VPS34)GAPVD1AMNCUBNRPH3aRAB3ARAB11AEXOC1EXOC2EXOC3EXOC4EXOC5EXOC6EXOC7EXOC8TBC1D8B

Paper: PMC8898902
